Gene lists read by software from the paper's tables and supplementary files (Rummagene). Names were converted to human gene symbols, whatever the organism studied; row order is not kept.

Genes (18): LRRC56, PIH1D2, ZMYND10, DNAAF4, PIH1D1, DNAAF11, DNAAF6, DNAAF9, DAW1, DNAAF2, DNAAF3, DNAAF5, CFAP298, CFAP300, SPAG1, DNAAF1, DNAAF10, DNAAF8
Column: mbc-35-br16.nxml-TABLE_2-Dynein_axonemal_assembly_factor

Paper: PMC11449384
